Paper: PMC4124488
Gene lists read by software from the paper's tables and supplementary files (Rummagene). Names were converted to human gene symbols, whatever the organism studied; row order is not kept.

Column: fphys-05-00275.nxml--Gene
Caption: a BioRad iCycler. Gene expression levels were calculated using the delta-delta CT method with **1**  Primer sequences for PCR analyses of human atrial myofibroblast Na+ channel complex transcriptsSCN1ASCN2ASCN3ASCN4ASCN5A Var 1,2SCN5A Var 3,4,5,6SCN8ASCN9ASCN10ASCN11ASCN1BSCN2BSCN3BSCN4B
Genes (12): SCN10A, SCN11A, SCN1A, SCN1B, SCN2A, SCN2B, SCN3A, SCN3B, SCN4A, SCN4B, SCN8A, SCN9A
